Paper: PMC9273990
Source: Rummagene, which extracts columns of genes from supplementary tables. Genes are given as human symbols even where the study used another organism, and not in the table's order.

Column: fpubh-10-899045.nxml--Unnamed_1
Caption: the degree of correlation between them. Information on the seven eQTL-SNPs is presented in **Table 3**  Association between the 7 SNPs and MPP riskIL4IL18CD276ACEC3
Genes (19): CD276, SFTPD, C3, IL13, IL4, F3, CRP, ACE, IL18, CSF2, IL17A, MUC1, IL6, IL23A, TNF, IFNG, TLR2, IL10, CYP1A1

Column: fpubh-10-899045.nxml--Unnamed_0
Caption: the degree of correlation between them. Information on the seven eQTL-SNPs is presented in **Table 3**  Association between the 7 SNPs and MPP riskIL4IL18CD276ACEC3
Genes (5): IL4, C3, CD276, IL18, ACE
